Gene lists read by software from the paper's tables and supplementary files (Rummagene). Names were converted to human gene symbols, whatever the organism studied; row order is not kept.

Genes (23): DBI, TCEAL4, SRP72, PRNP, EIF2S2, CD9, KRT16, PSMD2, GPC3, ALCAM, SLC2A1, SESN3, SFN, PERP, NUCLEOLIN, SOX2, PABPC1, GPC1, LMO4, ADM, CBR1, TPM4, TPI1
Column: 41598_2024_71317_MOESM3_ESM.txt--Unnamed_0; 41598_2024_71317_MOESM8_ESM.txt--Unnamed_0

Genes (9): CXCL14, ECT2, TFF1, SPRR1B, CXCL1, EGFR, UCHL1, LAMC2, SOX2
Column: 41598_2024_71317_MOESM6_ESM.pdf-0-Unnamed_0

Genes (8): FABP4, ABCA1, PLA2G7, APOE, CD300E, GATA2, FCN1, C1QA
Column: 41598_2024_71317_MOESM6_ESM.pdf-0-Unnamed_2

Genes (11): IL7R, CCR7, CD3G, BANK1, GZMK, FOXP3, FGFBP2, CDCA5, MZB1, CD8A, LILRA4
Column: 41598_2024_71317_MOESM6_ESM.pdf-0-Unnamed_3

Genes (11): IL3RA, PLA2G7, FCN1, ABCA1, CD1C, LILRA4, CD300E, FABP4, GATA2, CD1A, MS4A2
Column: 41598_2024_71317_MOESM6_ESM.pdf-0-Unnamed_4

Genes (9): SFTPD, CLDN5, ABCA3, CFAP144, SPINK1, PPP1R14A, MET, CTHRC1, RGS5
Column: 41598_2024_71317_MOESM6_ESM.pdf-1-Unnamed_1

Genes (9): CSF1R, MARCO, EGFR, CDKN2A, PCLAF, CXCR2, TFF1, ECT2, AQP9
Column: 41598_2024_71317_MOESM6_ESM.pdf-1-Unnamed_2

Genes (154): ADM, PRPF40A, PTHLH, ACAP2, DAPL1, ME1, GPI, LMO4, RNF13, HMOX1, PAK1, CLCA2, RNF7, C12orf75, ESF1, PTGR1, TFRC, ATP5MJ, ATP5MF, ALG3, DSP, FERMT1, ATP5MK, ALDH3A1, CDK5RAP2, CXCL14, STARD7, SOST, EIF2S2, COXFA4L2, AKR1C3, PTPRZ1, CD9, TRA2B, PRNP, SINHCAF, KRT14, DNAJC19, KRT5, VPS36, CALML3, NIFK, PDCD10, RNF168, PABPC1, CBR1, KRT6A, NHERF1, ATP5MG, GCLM, GPC3, FABP5, GAPDH, ADGRG1, PTN, PKP1, ATP5MC3, ENO2, DST, AP2M1, PRPF4, ATP5PF, MAP1B, CAVIN1, ETFB, PIGX, SSB, ATP1B3, CALM1, S100A2, TPI1, GSTP1, SLC2A1, PRDX1, TCEAL4, TCEAL9, SFN, MT-ATP8, PAK2, ABCC5, NQO1, ATP5F1B, PSMD2, AKR1C2, FTL, CILK1, MARCKS, NOL8, LAMTOR4, TNFSF10, KRT16, COX7B, PERP, ELOB, SCN9A, BEX3, AKR1B10, SPARCL1, ATP5ME, DSG3, LIMA1, SOX2, PFN2, GPNMB, KTN1, SEC62, CBX1, GPX2, TSPAN7, AKR1B1, MT1X, FXR1, PDIA3, ATP5F1D, MT-ND5, PRXL2A, TPM4, SESN3, CTSB, KRT17, NTRK2, MT-ND4L, NDUFA1, GSTO1, YBX3, DIAPH2, DBI, H4C3, PGD, CREG1, TBL1X, GSTM3, NTS, MAP3K13, CSTA, NUCLEOLIN, IGFBP2, TXN, FXYD3, AKR1C1, NFE2L2, EIF3A, ALCAM, COA6, GPC1, RBBP8, FADS1, KRT15, UPK1B, SEM1, UCHL1, TMEM14A, MICALL1, SRP72
Column: 41598_2024_71317_MOESM7_ESM.txt--Unnamed_0

Genes (8): GPC1, PABPC1, SESN3, PSMD2, SOX2, SLC2A1, CD9, LMO4
Column: 41598_2024_71317_MOESM9_ESM.txt--genes

Paper: PMC11383933
